Paper: PMC7419509
Gene lists read by software from the paper's tables and supplementary files (Rummagene). Names were converted to human gene symbols, whatever the organism studied; row order is not kept.

Column: 41467_2020_17802_MOESM4_ESM.xlsx-Data_1-Unnamed_1
Caption: Next, we generated TMBIM6 knockout (KO) cells in the HT**1**  Supplementary Data 1
Genes (198): RTKN2, FBXO33, EXO1, ACADSB, ZSCAN29, NAPEPLD, QPCTL, FAABTP, HYLS1, ASF1A, ATL3, FASTKD3, ALS2, ERI2, WDR44, TSTD3P, NUDT16, ZNF707, MT1F, YAP1, KCNQ2, HTATSF1, SLC8A1, CYP4F2, OR1J1, H2BC5, TBX22, ASXL2, NEIL3, TRIM59, LCP1, ENOX1, FAR2, CHST15, OXCT1, SEMA3F, USP54, RIOX2, RBM20, MRGPRX4, TMEM87A, GMFG, RRN3, MED1, BCL9, FGFRL1, TMPO, EIF4G2, EBAG9, LYPD6, AGPAT5, CCDC30, C5orf34, PLGLB2, CROT, PBRM1, RFXAP, TBC1D10A, RAB23, NOTCH3, KIF23, GPC4, SLC27A1, LCN6, FSTL1, HAUS1, MRTFB, TIGD2, LAPTM5, SUPT16H, DSCC1, POLR3F, ANXA9, PRDM1, CDC14A, TRIP12, FBXO48, OR4N4, TARBP1, TUBD1, FAM227B, CRK, NVL, ZW10, NINJ1, DERL2, CYB5R2, C15orf62, GON7, GP6, NCCRP1, SCRN2, TJP1, MED31, MFAP3, MXRA7, DDX3X, FST, EIF5, OLFM4, PPP1R15A, SPPL2A, ORC2, YWHAH, OR4F21, ADSS2, VPS37B, GTF2H2, IZUMO2, NFKB2, CILK1, TRIM2, FCF1, ERG28, ULBP1, OR2Y1, NUP155, RBMY1J, STIL, ADIRF, TCAIM, ATP6V1E2, OVOL3, AP2A1, ZNF451, IFNA5, NEK4, TBC1D28, POLA1, RMND1, GNPNAT1, C16orf82, API5, ZNF225, ANKRD13C, ABTB1, CNKSR2, PLCE1, GOT1, BMP1, ZXDB, CASQ2, TIPIN, DNAL1, NTNG1, PBDC1, ACTR10, SCN8A, OARD1, VGLL4, HLA-DPA1, C11orf58, ENO2, RABL3, MEX3A, GDPD1, USP26, GAL3ST1, OSGEP, MIS12, PSAP, DENND6A, FNDC5, ZNF600, PGPEP1, RAB12, NEK10, OR1D4, REEP6, FKBP1B, STS, PODXL2, MAN2B1, FAM117A, COLGALT2, OLFM2, FBLL1, SYBU, DRC11, IL4, WDR49, SERTAD4, BAMBI, GTF2H1, ZNF280B, ACBD4, CBX5, ZBTB2, RABL2B, RNF44, OR5V1, PRIM1, SMURF2, PLEKHO1, WIPI1, CAB39, TBC1D31, CACNA1A

Column: 41467_2020_17802_MOESM6_ESM.xlsx-Data_3-Supplementary_Data_3_Primers_for_PCR_amplification_of_human_transcripts
Caption: Total RNA was extracted from cancer cells using TRIzol reagent (Invitrogen), and **3**  Supplementary Data 3
Genes (23): SLC2A1, ENO1, FASN, PFKP, RICTOR, ACACA, LDHA, SREBF1, PPARG, ACACB, RPIA, HK2, TMBIM6, G6PD, RPL19, MYC, PGD, RPE, PDK1, GAPDH, RPS16, ACTB, DGAT1

Column: 41467_2020_17802_MOESM8_ESM.xlsx-Fig_4A-Unnamed_0; 41467_2020_17802_MOESM8_ESM.xlsx-Fig_S6-Unnamed_0
Genes (10): PDK1, RPIA, HK2, SLC2A1, LDHA, PFKP, RPE, PGD, ENO1, G6PD

Column: 41467_2020_17802_MOESM8_ESM.xlsx-Fig_4F-Unnamed_0
Genes (6): PPARG, ACACA, SREBF1, FASN, ACACB, DGAT1

Column: 41467_2020_17802_MOESM8_ESM.xlsx-Fig_6G-Unnamed_0
Genes (9): PDK1, HK2, SLC2A1, ENO1, PFKP, LDHA, PGD, G6PD, RPE

Column: 41467_2020_17802_MOESM8_ESM.xlsx-Fig_S8C-Unnamed_0
Genes (5): ACACA, SREBF1, PPARG, DGAT1, FASN
